Paper: PMC3583934
Gene lists read by software from the paper's tables and supplementary files (Rummagene). Names were converted to human gene symbols, whatever the organism studied; row order is not kept.

Column: onci-2-e22789.nxml--Target
Caption: coupled to antibiotics or radioactive isotopes, are nowadays authorized for use in cancer patients (**Table 1**)  Table 1. Monoclonal antibodies currently approved for cancer therapy*,**CD52VEGFCD30CD3EpCAMEGFRRANKLCD33CD20CTLA-4HER2
Genes (8): TNFRSF8, TNFSF11, ERBB2, CD33, CD52, EGFR, CTLA4, VEGFA
